Paper: PMC10148162
Source: Rummagene, which extracts columns of genes from supplementary tables. Genes are given as human symbols even where the study used another organism, and not in the table's order.

Column: mmc4.docx-0-Antibody
Caption: Supporting Table S2
Genes (5): BNIP3L, BNIP3, HK2, GATA2, LDHA
